Paper: PMC8427306
Gene lists read by software from the paper's tables and supplementary files (Rummagene). Names were converted to human gene symbols, whatever the organism studied; row order is not kept.

Column: fphar-12-730637.nxml--CYP
Caption: explained previously. The distribution of the phenotypes, according to CYP isoenzymes is presented in **Table 4**  Distribution of measured phenotypesCYP1A2Mean metabolic ratio (SD)CYP2B6CYP2C9CYP2C19CYP2D6CYP3A4-CYP3A5
Genes (7): CYP1A2, CYP2B6, CYP2C19, CYP2C9, CYP2D6, CYP3A4, CYP3A5
